Paper: PMC11239434
Source: Rummagene, which extracts columns of genes from supplementary tables. Genes are given as human symbols even where the study used another organism, and not in the table's order.

Column: fphar-15-1408389.nxml-TABLE_1-Gene
Genes (12): FGF22, PROM1, HSPG2, FGF10, FGF1, FGF7, GAPDH, FGFBP1, TBX2, FGF3, FGFR2, FGF2
